Paper: PMC12876322
Source: Rummagene, which extracts columns of genes from supplementary tables. Genes are given as human symbols even where the study used another organism, and not in the table's order.

Column: mmc2.xlsx-Table_S3-Table_S3_Hub_genes_predictive_of_ICI-Chemo_response_related_to_Figure_1
Genes (41): ACP5, ADAP2, APOBR, ARRB2, CASP1, CD74, CD84, CMKLR1, CTSZ, CYBB, DRAM1, FGR, FKBP15, FPR3, HAVCR2, HCK, ID1, IRF5, ITGAX, ITGB2, LAIR1, LAPTM5, LILRB3, MPP1, MS4A4A, MS4A6A, NEK6, NLRP3, NPC2, P2RX7, PDE4DIP, PLA2G7, RAB27A, RASSF4, SIGLEC9, SLC7A7, TFEC, TMEM106A, TMEM273, TMIGD3, TPP1

Column: mmc3.xlsx-Table_S9-Table_S9_The_differentially_expressed_genes_between_high_ICPscore_group_and_low_ICPscore_group_from_the_ORIENT-11_OAK_and_TCGA_cohorts_related_to_Figure_6
Genes (2288): A2M, ABCA1, ABCA3, ABCA6, ABCA9, ABCB1, ABCC6, ABCD1, ABCD2, ABHD12, ABHD14A, ABI3, ABI3BP, ABR, ABTB1, ACAA1, ACAP1, ACCS, ACE, ACHE, ACO1, ACOT4, ACOT9, ACP2, ACP5, ACRBP, ACSL1, ACSL4, ACSL5, ACSM3, ACSM5, ACTA2, ACTB, ACTR1A, ACTR8, ACVRL1, ADA2, ADAM19, ADAM28, ADAM8, ADAMDEC1, ADAMTS10, ADAMTS16, ADAMTSL2, ADAP2, ADARB1, ADCY7, ADD1, ADGRD1, ADGRE1, ADGRE2, ADGRE5, ADGRF5, ADGRG2, ADGRG5, ADORA1, ADORA3, ADPRH, ADRB2, AEBP1, AFF1, AFF3, AGAP2, AGER, AGPAT3, AGRP, AICDA, AIDA, AIF1, AIM2, AK1, AKAP13, AKAP5, AKNA, ALAS1, ALDH2, ALKBH8, ALOX15B, ALOX5, ALOX5AP, ALPK1, AMDHD2, AMPD1, AMPD3, AMZ1, ANGPT4, ANGPTL6, ANKFY1, ANKHD1-EIF4EBP3, ANKRD13A, ANKRD22, ANKRD24, ANKRD44, ANTXR2, ANXA11, ANXA5, ANXA6, AOC3, AP1S2, AP2A2, AP3B1, AP4B1, APAF1, APBA1, APBB1IP, APH1B, APOBEC3G, APOBEC3H, APOBR, APOC1, APOE, APOL3, APOL6, AQP1, AQP9, ARAP1, AREG, ARHGAP10, ARHGAP15, ARHGAP17, ARHGAP18, ARHGAP20, ARHGAP22, ARHGAP25, ARHGAP26, ARHGAP30, ARHGAP31, ARHGAP4, ARHGAP42, ARHGAP45, ARHGAP9, ARHGDIB, ARHGEF1, ARHGEF10L, ARHGEF2, ARHGEF3, ARHGEF6, ARID4A, ARL11, ARL14EP, ARL6IP5, ARMCX1, ARPC1B, ARPC4, ARPIN, ARRB1, ARRB2, ARRDC2, ARRDC5, ARSA, ARSB, ART4, ASAH1, ASB8, ASGR1, ATG16L2, ATG4C, ATG7, ATL3, ATM, ATOX1, ATP10A, ATP11A, ATP2A3, ATP6AP1, ATP6V0A1, ATP6V0D1, ATP6V0D2, ATP6V0E1, ATP6V1B2, ATP8A1, ATP8B2, ATP8B4, ATXN1, ATXN7, AVIL, AVPR2, AXL, AZI2, AZIN2, B2M, B4GAT1, BANK1, BATF, BATF2, BATF3, BBIP1, BBS9, BCAT1, BCL2A1, BCL2L1, BEAN1, BEST1, BET1L, BFSP2, BHLHE22, BHLHE41, BIN1, BIN2, BIRC3, BLK, BLTP1, BLVRA, BMF, BMP2K, BMP4, BNC2, BOD1L1, BORCS6, BRI3, BST1, BST2, BTD, BTK, BTLA, BTN2A1, BTN2A2, BTN3A1, BTN3A2, BTN3A3, C11orf21, C16orf54, C16orf89, C16orf96, C19orf38, C1QA, C1QB, C1QC, C1R, C1RL, C1S, C1orf162, C1orf54, C2, C2CD2L, C3, C3AR1, C3orf18, C3orf38, C3orf62, C4BPA, C4orf33, C6orf62, C7, CA13, CAB39, CACNA1C, CACNA2D4, CACNB1, CADM1, CADPS2, CALCOCO1, CALCOCO2, CALHM2, CAMK1, CAMK2D, CAMK4, CAMP, CAP1, CAPG, CAPN3, CARD16, CARD6, CARD8, CARD9, CARMIL2, CASD1, CASP1, CASP10, CASP4, CASP5, CASP8, CASQ1, CASS4, CAST, CAT, CBLN3, CC2D1B, CCDC102B, CCDC107, CCDC141, CCDC154, CCDC32, CCDC69, CCDC7, CCDC71L, CCDC80, CCDC88B, CCL1, CCL13, CCL17, CCL18, CCL19, CCL2, CCL21, CCL22, CCL25, CCL3, CCL4, CCL4L2, CCL5, CCL8, CCM2, CCND3, CCNDBP1, CCNG2, CCNH, CCNI, CCPG1, CCR1, CCR10, CCR2, CCR3, CCR4, CCR5, CCR7, CCR8, CCR9, CCRL2, CCSER2, CD101, CD14, CD163, CD163L1, CD180, CD19, CD1A, CD1B, CD1C, CD1D, CD1E, CD2, CD200R1, CD209, CD22, CD226, CD244, CD247, CD27, CD274, CD28, CD300A, CD300C, CD300E, CD300LB, CD300LF, CD302, CD33, CD37, CD38, CD3D, CD3E, CD3G, CD4, CD40, CD40LG, CD47, CD48, CD5, CD52, CD53, CD5L, CD6, CD63, CD69, CD7, CD72, CD74, CD79A, CD79B, CD80, CD81, CD83, CD84, CD86, CD8A, CD8B, CD93, CD96, CDC42, CDC42EP3, CDC42SE2, CDH11, CDH20, CDIP1, CDKL2, CDYL2, CEACAM21, CEACAM4, CEBPE, CELF2, CEP120, CEP170, CEP295NL, CEP85L, CETP, CFB, CFD, CFI, CFLAR, CGGBP1, CGNL1, CH25H, CHI3L2, CHIT1, CHMP7, CHRDL1, CHST12, CHST15, CIITA, CILP, CIMAP1B, CIROZ, CISH, CITED2, CKLF, CLASP2, CLCN6, CLCN7, CLEC10A, CLEC11A, CLEC12A, CLEC17A, CLEC1A, CLEC1B, CLEC2D, CLEC4A, CLEC4C, CLEC4D, CLEC4E, CLEC4F, CLEC5A, CLEC6A, CLEC7A, CLECL1, CLIC2, CLIC5, CLN5, CLNK, CMKLR1, CMPK2, CMTM1, CMTM3, CMTM6, CMTM7, CNDP2, CNEP1R1, CNOT6L, CNOT8, CNR2, CNRIP1, CNTNAP1, COL10A1, COL14A1, COL4A4, COL6A3, COL6A6, COL8A1, COL8A2, COLEC12, COMMD9, CORIN, CORO1A, CORO7, COTL1, COX18, CPA3, CPEB3, CPEB4, CPED1, CPM, CPNE5, CPNE9, CPQ, CPVL, CPZ, CR1, CR2, CRBN, CREB3L2, CREBL2, CREBRF, CRISPLD2, CRLF2, CRTAM, CRTAP, CRYBB1, CRYGN, CRYL1, CSDC2, CSF1, CSF1R, CSF2, CSF2RA, CSF2RB, CSF3R, CSGALNACT2, CST3, CST7, CTBS, CTDSP2, CTLA4, CTSA, CTSB, CTSD, CTSE, CTSH, CTSK, CTSL, CTSO, CTSS, CTSW, CTSZ, CX3CR1, CXCL10, CXCL11, CXCL12, CXCL13, CXCL16, CXCL9, CXCR3, CXCR4, CXCR5, CXCR6, CXorf38, CYB561A3, CYB561D2, CYBA, CYBB, CYBRD1, CYFIP2, CYLD, CYP1B1, CYP27A1, CYP27B1, CYP2U1, CYP4V2, CYP7B1, CYSLTR1, CYSLTR2, CYTH1, CYTH4, CYTIP, DAAM2, DAB2, DACT1, DAPK1, DBH, DCLK1, DCN, DCP2, DCSTAMP, DCUN1D3, DDHD1, DDO, DDR2, DDX5, DDX60, DDX60L, DENND1C, DENND2D, DENND3, DENND4C, DENND5A, DENND5B, DEPTOR, DHDDS, DHX58, DIAPH1, DISP1, DKK2, DLC1, DLG2, DLL4, DMXL1, DMXL2, DNAH1, DNAH8, DNAJB12, DNAJB14, DNAJB9, DNAJC5B, DNASE1L1, DNASE2B, DNM2, DOCK10, DOCK11, DOCK2, DOCK8, DOK1, DOK2, DOK3, DPEP1, DPEP2, DPF3, DPH3, DPP4, DPP9, DPT, DPYD, DPYSL2, DRAM1, DRGX, DTNBP1, DTX3L, DUSP3, DYSF, EAF1, EBI3, EDEM1, EDEM2, EDNRB, EFCAB14, EFEMP1, EFR3A, EHD1, EHD4, EIF4E3, ELF1, ELK3, ELMO1, ELMO2, ELP3, EMB, EMILIN1, EMILIN2, EML3, EML4, EMP3, ENG, ENPP2, ENTPD1, EOMES, EPB41, EPB41L2, EPB41L3, EPDR1, EPG5, EPHA10, EPHA3, EPOR, EPS15, EPSTI1, EPYC, ERAP1, ERAP2, ERCC5, ERN1, ERP27, ESR1, ESYT1, ETS1, ETV1, ETV7, EVA1A, EVI2A, EVI2B, EVL, EXOC2, EXOG, F13A1, FABP3, FAM107B, FAM111A, FAM114A2, FAM13B, FAM149B1, FAM151B, FAM168A, FAM20A, FAM78A, FAM78B, FAP, FAS, FASLG, FAT4, FAXDC2, FBN1, FBP1, FBXL5, FBXO6, FCER1G, FCER2, FCGR1A, FCGR2A, FCGR2B, FCGR3A, FCGRT, FCHO1, FCHO2, FCHSD1, FCHSD2, FCMR, FCN1, FCRL1, FCRL2, FCRL3, FCRL4, FCRL6, FCRLA, FERMT3, FES, FFAR4, FGD2, FGD3, FGD5, FGF20, FGF7, FGL2, FGR, FHIT, FHOD1, FICD, FIG4, FKBP15, FKBP5, FLCN, FLI1, FLII, FLNA, FLT3, FLT3LG, FLVCR2, FMN1, FMNL1, FMNL3, FN1, FNBP1, FNDC1, FNDC3A, FNDC5, FNIP2, FOLR1, FOLR2, FOXP1, FOXP3, FPGS, FPR1, FPR2, FPR3, FRMD4B, FRYL, FRZB, FTL, FUCA1, FUT7, FUT8, FXYD5, FYB1, FYCO1, FYN, FYRD1, GAB2, GAB3, GADD45B, GADD45G, GAK, GAL3ST4, GALC, GALM, GALNT10, GANC, GAPT, GAS6, GAS7, GATA6, GBGT1, GBP1, GBP2, GBP3, GBP4, GBP5, GCA, GDPD5, GEM, GFI1, GFPT2, GFRA2, GGA2, GGT1, GGT5, GHDC, GHRL, GIMAP1, GIMAP2, GIMAP4, GIMAP5, GIMAP6, GIMAP7, GIMAP8, GIT2, GJA5, GJD3, GK, GLB1, GLCCI1, GLDN, GLIPR1, GLIPR2, GLMP, GLRX, GLS, GLT8D1, GLT8D2, GLYCTK, GMFG, GMIP, GMPPB, GMPR, GNA12, GNAI2, GNAQ, GNG2, GNG7, GNGT2, GNLY, GNPTAB, GNPTG, GNS, GOLGA8H, GOLGA8K, GOLGA8N, GOLGA8R, GPCPD1, GPD1, GPR108, GPR132, GPR141, GPR150, GPR171, GPR174, GPR18, GPR183, GPR25, GPR34, GPR65, GPR68, GPR82, GPR84, GPR85, GPRIN3, GPSM3, GPX3, GPX4, GRAP, GRAP2, GRB2, GRIN3A, GRK3, GRK5, GRN, GSAP, GSDMD, GSTK1, GSTM5, GTSF1L, GUSB, GXYLT2, GYPC, GZMA, GZMB, GZMH, GZMK, GZMM, HACD4, HAVCR2, HCFC2, HCK, HCST, HDC, HECTD3, HEG1, HELZ, HEMK1, HEPH, HERC1, HERC4, HERC5, HERC6, HERPUD1, HEXA, HEXB, HGF, HIP1, HIVEP3, HK3, HLA-A, HLA-B, HLA-C, HLA-DMA, HLA-DMB, HLA-DOA, HLA-DOB, HLA-DPA1, HLA-DPB1, HLA-DQA1, HLA-DQA2, HLA-DQB1, HLA-DQB2, HLA-DRA, HLA-DRB1, HLA-DRB5, HLA-E, HLA-F, HLX, HMCN1, HMGCL, HMOX1, HNMT, HOPX, HOXD1, HPCAL1, HPCAL4, HPGDS, HPS1, HS3ST2, HSD11B1, HSD17B11, HSD17B14, HSD17B4, HSD17B6, HSD3B7, HSF5, HSH2D, HTR3A, HTRA4, HTT, HVCN1, HYCC2, ICAM1, ICAM2, ICAM3, ICOS, ID2, IDNK, IDO2, IDS, IFFO1, IFI35, IFI44, IFI44L, IFIH1, IFIT1, IFIT2, IFIT3, IFIT5, IFITM1, IFNAR1, IFNAR2, IFNG, IFNGR2, IGFBP4, IGFLR1, IGSF21, IGSF22, IGSF6, IKZF1, IKZF3, IKZF4, IL10, IL10RA, IL10RB, IL11RA, IL12B, IL12RB1, IL13RA1, IL15, IL15RA, IL16, IL18, IL18BP, IL18R1, IL18RAP, IL1R1, IL21, IL21R, IL22RA2, IL26, IL27, IL27RA, IL2RA, IL2RB, IL2RG, IL31RA, IL32, IL3RA, IL4I1, IL4R, IL6R, IL6ST, IL7, IL7R, IL9R, INAFM2, INPP4A, INPP5B, INPP5D, INPP5K, INSIG2, IPCEF1, IQGAP1, IQGAP2, IQSEC1, IQSEC2, IQSEC3, IRAK2, IRAK3, IRF1, IRF2, IRF4, IRF7, IRF8, ISCU, ISG20, ISLR, ISM1, ITGA1, ITGA11, ITGA4, ITGA8, ITGA9, ITGAD, ITGAE, ITGAL, ITGAM, ITGAX, ITGB2, ITGB7, ITGBL1, ITIH5, ITK, ITM2A, ITPR1, ITPR2, ITSN2, JAK1, JAK2, JAK3, JAKMIP1, JAM2, JAML, JAZF1, JCAD, JCHAIN, JDP2, JPH4, KAT2B, KBTBD8, KCNA3, KCNA5, KCNAB2, KCNJ10, KCNJ5, KCNK13, KCNK5, KCNMA1, KCNMB1, KCNQ1, KCTD10, KCTD12, KCTD19, KCTD21, KCTD7, KDM8, KIAA0040, KIAA0513, KIAA1755, KIF21B, KIF26B, KLF6, KLF9, KLHDC1, KLHDC8B, KLHL18, KLHL6, KLRB1, KLRC1, KLRC4-KLRK1, KLRD1, KLRG1, KLRK1, KMO, KMT2A, L1TD1, LACC1, LACTB, LAG3, LAIR1, LAIR2, LAMA2, LAMP5, LAP3, LAPTM5, LASP1, LAT2, LAX1, LBH, LCK, LCNL1, LCORL, LCP1, LCP2, LDB2, LDLRAD4, LEPROT, LEPROTL1, LGALS2, LGALS3, LGALS3BP, LGALS9, LGMN, LHFPL2, LHFPL4, LILRA1, LILRA2, LILRA4, LILRA5, LILRA6, LILRB1, LILRB2, LILRB3, LILRB4, LILRB5, LIMD1, LIMD2, LIMK1, LIMS2, LIPA, LITAF, LIX1L, LMBRD1, LMCD1, LMO2, LMOD1, LNPEP, LONRF3, LOXL3, LPCAT1, LPIN1, LPIN2, LPL, LPXN, LRCH1, LRCH4, LRMDA, LRP1, LRPAP1, LRRC20, LRRC25, LRRC63, LRRC8C, LRRFIP1, LRRK2, LRRN4, LSP1, LST1, LTA, LTA4H, LTB, LTBP2, LTBP3, LTC4S, LXN, LY75, LY86, LY9, LY96, LYL1, LYN, LYSMD2, LYST, LYZ, MACF1, MADD, MAGEH1, MALRD1, MAML2, MAN1A1, MAN1C1, MAN2A1, MAN2B1, MAN2B2, MANBA, MAP1LC3B, MAP3K1, MAP3K14, MAP3K3, MAP3K8, MAP4, MAP4K1, MAPK14, MAPKAPK3, MAPRE2, MARCO, MAS1L, MAST3, MAT2B, MATK, MBNL1, MBP, MCEMP1, MCL1, MCOLN1, MCOLN2, MCTP1, MCUB, MDFIC, MEDAG, MEF2C, MEF2D, MEFV, MEGF11, MEI1, MEOX2, MEP1A, MFAP3, MFNG, MFSD1, MGAT1, MGAT4A, MGLL, MGP, MGRN1, MICAL1, MICAL2, MICB, MICU1, MIER1, MILR1, MINDY3, MITF, MLH1, MLKL, MMD, MMP19, MMP24, MMP25, MMP28, MMP9, MMRN1, MNDA, MOB1B, MOSPD2, MOXD1, MPC1, MPEG1, MPND, MPP1, MR1, MRAS, MRC1, MRGPRF, MS4A1, MS4A14, MS4A2, MS4A4A, MS4A4E, MS4A6A, MS4A7, MSL3, MSN, MSR1, MSRA, MTHFR, MTMR10, MTMR14, MTMR6, MUC21, MUL1, MVB12B, MVP, MX1, MX2, MXD4, MYBL1, MYD88, MYLK, MYO18A, MYO1F, MYO1G, MYO7A, MYO7B, MYO9B, N4BP2L1, N4BP2L2, NAAA, NAALADL1, NAGA, NAGLU, NAGPA, NAIP, NALCN, NAPSA, NAV3, NBL1, NBPF10, NBPF14, NCAM2, NCEH1, NCF1, NCF2, NCF4, NCKAP1L, NCOA4, NCR1, NCR3, NDNF, NDST2, NDUFAF3, NECAB1, NECAP2, NEK6, NFAM1, NFATC2, NFKB1, NFKBIA, NFKBID, NFKBIE, NFKBIZ, NHLRC3, NINJ1, NINJ2, NKG7, NKTR, NKX2-1, NLRC3, NLRC4, NLRC5, NLRP12, NLRP3, NME8, NMI, NMNAT1, NNMT, NOAZFP, NOD1, NOTCH2, NPC2, NPFFR1, NPHS1, NPRL2, NPY4R, NR1H3, NR3C1, NRGN, NRIP3, NRK, NRP1, NRP2, NRROS, NTM, NTRK1, NUB1, NUBP1, NUCB1, NUGGC, NUPR1, NXPH3, OAS1, OAS2, OAS3, OCM, OGFR, OGG1, OGT, OLFML1, OLFML2B, OLR1, OPRL1, OPTN, OR2I1, ORAI2, OS9, OSBPL7, OSCAR, OSGEP, OSM, OSTM1, OXNAD1, P2RX1, P2RX3, P2RX4, P2RX7, P2RY10, P2RY12, P2RY13, P2RY14, P2RY6, P2RY8, PABIR3, PAFAH2, PAG1, PAK3, PALD1, PAPLN, PAPSS2, PAQR8, PARM1, PARP10, PARP12, PARP14, PARP15, PARP3, PARP4, PARP8, PARP9, PARVG, PATL2, PAX5, PBRM1, PBX3, PBXIP1, PCBP3, PCED1B, PCGF5, PCNX1, PCOLCE, PCSK7, PCTP, PDCD1, PDCD1LG2, PDCD6IP, PDE1A, PDE1B, PDE4A, PDE4B, PDE4DIP, PDE6G, PDGFC, PDGFRA, PDGFRL, PDLIM2, PDZK1IP1, PDZRN3, PEA15, PECAM1, PFDN1, PGM5, PGPEP1, PGR, PHACTR1, PHACTR2, PHF11, PHTF1, PHYH, PHYKPL, PICALM, PIEZO2, PIGB, PIK3AP1, PIK3CD, PIK3CG, PIK3IP1, PIK3R5, PIK3R6, PILRA, PIM2, PIP4K2A, PJA2, PKD1L3, PKD2, PKD2L1, PKHD1L1, PKN1, PKNOX2, PLA1A, PLA2G12B, PLA2G15, PLA2G1B, PLA2G2C, PLA2G2D, PLA2G4C, PLA2G7, PLAUR, PLCB2, PLCG2, PLCL1, PLCL2, PLCXD3, PLD4, PLEK, PLEKHB2, PLEKHF1, PLEKHO1, PLEKHO2, PLGRKT, PLIN2, PLN, PLPP3, PLXDC2, PLXNA4, PLXNC1, PLXND1, PMP22, PNMA2, PNPLA6, PNPLA7, PNRC1, POC5, PODN, POLH, POLK, POLR3GL, PON3, POPDC2, POU2F2, POU6F1, PPARG, PPIP5K2, PPM1K, PPM1M, PPM1N, PPP1R14D, PPP1R16B, PPP1R18, PPP1R9B, PPP3CB, PPP3CC, PRAM1, PRELP, PREX1, PRF1, PRKACB, PRKAG2, PRKCA, PRKCB, PRKCD, PRKCQ, PRKG1, PROS1, PRR13, PRSS36, PSAP, PSD4, PSMB10, PSMB8, PSMB9, PSME1, PSME2, PSTPIP1, PTAFR, PTCRA, PTEN, PTGDR, PTGDS, PTGER2, PTGER4, PTGIR, PTGIS, PTGS1, PTP4A2, PTPN22, PTPN6, PTPN7, PTPRC, PTPRE, PTPRJ, PTPRO, PTTG1IP, PXK, PYGM, PYHIN1, QKI, QNG1, RAB11FIP2, RAB20, RAB27A, RAB31, RAB32, RAB37, RAB39A, RAB42, RAB43, RAB5A, RAB5C, RAB8B, RAC2, RAI2, RANBP6, RAP1A, RAP2A, RAP2C, RAPGEF2, RAPGEF6, RARRES2, RASA1, RASA3, RASA4, RASAL3, RASGEF1B, RASGRF1, RASGRF2, RASGRP1, RASGRP2, RASGRP3, RASGRP4, RASL12, RASSF1, RASSF2, RASSF3, RASSF4, RASSF5, RBM22, RBM43, RBM5, RBMS2, RBPJ, RBSN, RCAN2, RCBTB2, RCSD1, RECK, RELT, REM1, RENBP, RETN, RFLNA, RFLNB, RFTN1, RFX5, RGCC, RGL1, RGL4, RGS1, RGS10, RGS13, RGS14, RGS16, RGS18, RGS19, RHOA, RHOBTB2, RHOG, RHOH, RIGI, RILP, RILPL2, RIMBP3, RIMS3, RIN3, RIPK1, RIPK2, RIPK3, RIPOR2, RMDN3, RNASE1, RNASE6, RNF125, RNF130, RNF133, RNF135, RNF14, RNF146, RNF166, RNF19A, RNF213, RNF38, RNH1, RNPEPL1, ROCK1, ROR1, ROS1, RP2, RPA2, RPS27L, RPS6KA1, RPS6KA2, RPS6KA3, RRAS, RRM2B, RRP8, RSAD2, RSRP1, RSU1, RTL5, RTN1, RUBCNL, RUFY1, RUFY3, RUFY4, RUNX1, S100B, S100Z, S1PR1, S1PR2, S1PR4, SACM1L, SAMD3, SAMD4A, SAMD9L, SAMHD1, SAMSN1, SAR1A, SARAF, SARDH, SARM1, SASH3, SCAMP2, SCARB2, SCARF1, SCGB3A2, SCIMP, SCML4, SCN7A, SCTR, SDC3, SDCBP, SDCCAG8, SDS, SDSL, SEC14L6, SEC22B, SEC22C, SEC24A, SEC24D, SEC31A, SEC31B, SECISBP2L, SECTM1, SEL1L, SEL1L3, SELENOK, SELENON, SELENOP, SELL, SELP, SELPLG, SEMA4D, SEMA7A, SERINC1, SERPINA1, SERPINB1, SERPINB6, SERPINB9, SERPIND1, SERPING1, SETDB2, SETX, SFMBT2, SFTA2, SFTPA1, SFTPA2, SFTPB, SFTPC, SFTPD, SFXN3, SGCA, SGMS1, SGPP1, SGSH, SGTB, SH2B3, SH2D1A, SH2D2A, SH2D3C, SH2D4B, SH3BGRL, SH3BP5, SH3GLB1, SH3KBP1, SH3TC1, SHC3, SHD, SHOC2, SIDT2, SIGLEC1, SIGLEC10, SIGLEC11, SIGLEC12, SIGLEC14, SIGLEC15, SIGLEC6, SIGLEC7, SIGLEC8, SIGLEC9, SIPA1, SIRAL1, SIRPA, SIRPB1, SIRPB2, SIRPD, SIRPG, SIT1, SKAP1, SKAP2, SKI, SLA, SLA2, SLAMF1, SLAMF6, SLAMF7, SLAMF8, SLC10A7, SLC11A1, SLC12A3, SLC14A1, SLC15A3, SLC15A4, SLC16A12, SLC16A3, SLC16A6, SLC16A7, SLC17A3, SLC17A9, SLC18A2, SLC19A3, SLC1A7, SLC22A3, SLC22A31, SLC24A4, SLC25A19, SLC25A20, SLC25A30, SLC25A35, SLC25A45, SLC25A46, SLC25A53, SLC26A11, SLC27A1, SLC29A3, SLC2A5, SLC2A6, SLC31A1, SLC31A2, SLC34A2, SLC38A6, SLC38A9, SLC39A13, SLC39A8, SLC40A1, SLC41A2, SLC43A2, SLC43A3, SLC46A1, SLC46A2, SLC46A3, SLC47A1, SLC4A7, SLC68A1, SLC6A12, SLC6A7, SLC7A7, SLC8A1, SLCO2A1, SLCO2B1, SLF2, SLFN11, SLFN12, SLFN12L, SLFN14, SLFN5, SLIT2, SLU7, SMAD7, SMAP2, SMCO4, SMIM3, SMPD1, SMPDL3A, SMPDL3B, SMURF2, SNAI3, SNAP23, SNED1, SNRK, SNRPN, SNTB1, SNX1, SNX10, SNX18, SNX2, SNX20, SNX21, SNX22, SNX24, SNX25, SNX29, SNX30, SOAT1, SOAT2, SOD3, SORBS1, SOWAHD, SP100, SP110, SP140, SPAG9, SPATA1, SPATA13, SPATA9, SPCS3, SPI1, SPIB, SPINK13, SPN, SPNS3, SPOCD1, SPOCK2, SPON1, SPOP, SPRED1, SPTAN1, SPTLC3, SQOR, SRGAP2, SRGN, SSH2, SSPN, SSTR3, ST3GAL1, ST3GAL2, ST3GAL5, ST3GAL6, ST6GAL1, ST6GALNAC4, ST6GALNAC5, ST6GALNAC6, ST8SIA4, STAB1, STAC, STAMBPL1, STAP1, STARD13, STARD8, STARD9, STAT1, STAT2, STAT3, STAT4, STAT5A, STAT5B, STK10, STK17A, STK17B, STK32A, STK4, STK40, STMN3, STN1, STS, STX11, STX12, STX18, STX2, STX4, STX7, STXBP2, STXBP3, SUCLG2, SULT1C2, SUMF1, SUSD1, SUSD2, SUSD3, SVEP1, SWAP70, SYK, SYNDIG1L, SYNE1, SYNE3, SYNJ1, SYNPO, SYNRG, SYS1, SYTL3, TADA3, TAF10, TAGAP, TAGLN, TANK, TAOK3, TAP1, TAP2, TAPBP, TAPBPL, TASL, TBC1D1, TBC1D10C, TBC1D12, TBC1D2B, TBC1D5, TBC1D9, TBX21, TBX5, TBXAS1, TCEANC, TCF7, TCIRG1, TCL1A, TCN2, TDRD10, TDRD7, TEC, TECPR1, TEP1, TESPA1, TFEB, TFEC, TGFBI, TGFBR2, TGM2, TGOLN2, THEMIS2, TIFAB, TIGIT, TIMD4, TIMP2, TIMP3, TIPARP, TIPE2, TK2, TLN1, TLR1, TLR10, TLR2, TLR3, TLR4, TLR7, TLR8, TM6SF1, TMBIM4, TMC8, TMED5, TMEM106A, TMEM119, TMEM121B, TMEM126B, TMEM128, TMEM131L, TMEM140, TMEM144, TMEM150A, TMEM150B, TMEM156, TMEM163, TMEM167B, TMEM175, TMEM176A, TMEM176B, TMEM219, TMEM229B, TMEM236, TMEM243, TMEM244, TMEM255B, TMEM26, TMEM266, TMEM37, TMEM43, TMEM50A, TMEM51, TMEM62, TMEM86A, TMF1, TMIGD2, TMIGD3, TMOD1, TMOD2, TMSB4X, TMX4, TNF, TNFAIP8, TNFRSF10A, TNFRSF10B, TNFRSF11A, TNFRSF13B, TNFRSF14, TNFRSF17, TNFRSF1B, TNFRSF4, TNFRSF8, TNFRSF9, TNFSF12, TNFSF13, TNFSF13B, TNFSF14, TNFSF15, TNFSF4, TNFSF8, TNIK, TNIP1, TNS1, TNS3, TOM1, TOR1AIP1, TOR2A, TOR4A, TOX, TP53INP1, TPCN1, TPK1, TPP1, TPP2, TPSAB1, TPSB2, TPSD1, TPT1, TRABD2A, TRABD2B, TRAF1, TRAF3IP3, TRAF5, TRAFD1, TRAK2, TRAM1, TRANK1, TRAPPC1, TRAT1, TREM1, TREM2, TREML1, TREML2, TRIM14, TRIM21, TRIM22, TRIM23, TRIM34, TRIM38, TRIM47, TRIM5, TRIM6, TRIM61, TRIM8, TRNAU1AP, TRPC3, TRPV2, TSC22D3, TSPAN32, TSPAN4, TTC24, TTC38, TTC7A, TTLL3, TVP23A, TWF2, TXK, TXNDC11, TXNDC15, TXNIP, TYROBP, UBA3, UBA7, UBASH3A, UBE2D1, UBE2D3, UBE2E1, UBE2E2, UBE2J1, UBE2L6, UBE2W, UBL3, UBR1, UBTD1, UCP2, UEVLD, UGCG, UMAD1, UNC13D, UNC5A, UNC93B1, UPP1, UPRT, UROD, USP25, USP32, USP38, USP4, UTRN, UTS2, VAMP3, VAMP5, VAMP8, VASH1, VAT1, VAV1, VCAM1, VCPIP1, VDR, VEGFB, VENTX, VGLL3, VIM, VNN2, VPREB3, VPS11, VPS13C, VSIG1, VSIG4, VSIR, WAPL, WAS, WASHC2A, WASHC2C, WASHC4, WBP1L, WBP2, WDFY1, WDFY3, WDFY4, WDR1, WDR44, WDR48, WDR7, WDR81, WFDC3, WIPF1, WNT2, WSB1, XAF1, XCR1, XPC, XPNPEP2, YIPF1, YPEL2, YPEL3, YWHAH, ZAP70, ZBP1, ZBTB20, ZBTB32, ZBTB46, ZBTB49, ZC3H10, ZC3H12D, ZC3HAV1, ZC4H2, ZCCHC18, ZCCHC24, ZDHHC17, ZDHHC21, ZDHHC7, ZEB1, ZEB2, ZFP36L1, ZFP36L2, ZFP92, ZFPM2, ZFYVE1, ZFYVE16, ZFYVE26, ZFYVE28, ZMAT1, ZMYM6, ZMYND15, ZNF101, ZNF106, ZNF136, ZNF175, ZNF197, ZNF224, ZNF25, ZNF267, ZNF350, ZNF366, ZNF382, ZNF385B, ZNF41, ZNF429, ZNF438, ZNF44, ZNF441, ZNF442, ZNF490, ZNF493, ZNF506, ZNF521, ZNF540, ZNF546, ZNF555, ZNF563, ZNF619, ZNF626, ZNF671, ZNF683, ZNF717, ZNF718, ZNF737, ZNF75D, ZNF763, ZNF792, ZNF799, ZNF80, ZNF831, ZNF835, ZNFX1, ZRSR2, ZSWIM3, ZZEF1

Column: mmc3.xlsx-Table_S9-Unnamed_11
Genes (163): AADACL2, ADGRA3, ADGRG1, AGBL4, AKR1B10, ALDH1L1, ALDH3B2, ALOX15, ANKRD18B, ARHGAP32, ARHGAP39, ARHGEF28, ARHGEF37, ARTN, ATAT1, ATP12A, B4GALNT4, B4GALT6, C6orf132, CADM4, CALML3, CALML5, CBX2, CCDC138, CCDC190, CCDC34, CCDC74B, CD24, CFAP47, CHMP1B, CHP2, CHST9, CKMT1A, CKMT1B, CLCA4, CNKSR3, CNTNAP3, COL4A5, CPA4, CRCT1, CXADR, CYP2A13, DNAJA4, DPEP3, DSC3, DSP, ECT2, EHBP1, ENTPD2, EYA1, EYA2, FAM161A, FER1L6, FGF12, FGFR3, FOXN4, FZD3, GABRP, GDA, GINS1, GNAZ, GRHL2, HOMER1, HOOK1, HS3ST6, HSP90AA1, IFT70A, IGSF9, IRF6, ITIH6, KCNJ16, KCTD1, KCTD3, KIAA1549, KIF21A, KLF5, KLHL31, KLK13, KRT17, KRT23, L2HGDH, LGALS7, LNX1, LRP11, LRRC1, LYPD2, MANSC1, MAP7, MARVELD3, MEX3A, MOK, MRAP2, MT-CO2, MT-ND4, MT-ND4L, NDFIP2, NEK2, NIPAL1, NPW, NRARP, NRG4, NTS, NUF2, OTX1, PADI3, PAX9, PCLO, PCYT1B, PERP, PFN2, PIMREG, PLCB4, PLEKHH1, PLPP2, POF1B, PRR15, PRSS12, PTN, PTPRK, PTPRZ1, RAB3B, RIBC2, RSPH14, SACK1D, SACK1F, SERPINB13, SERPINB4, SERPINB5, SIX2, SIX4, SLC15A1, SLC16A14, SLC4A3, SLC7A4, SMKR1, SOX2, SOX21, SPTBN2, SPTSSB, SSX2IP, SVOPL, TBC1D8, TFAP2A, TMEM151B, TMEM237, TMEM40, TP53AIP1, TRIM9, TRIP13, TTC23L, TUFT1, UBE2T, UCK2, UGT1A7, UNG, UPK1B, VANGL2, VTCN1, WNK2, YES1, ZNF273, ZNF556, ZNF711
